Paper: PMC6839140
Source: Rummagene, which extracts columns of genes from supplementary tables. Genes are given as human symbols even where the study used another organism, and not in the table's order.

Column: 12864_2019_Article_6142.nxml--Gene
Caption: survival, while those of ABLIM1 and CPT1A are associated with poor patient outcome (Table **2**)  Ten years overall survival of breast cancer patients using the 7 pDMGs associated with clinical outcomeABLIM1Gene expressionCPT1AFAM150BIFI35LBXCOR1MATKWNT10A
Genes (7): ABLIM1, ALKAL2, CPT1A, IFI35, MATK, SKOR1, WNT10A

Column: 12864_2019_6142_MOESM1_ESM.xlsx-Table2-Supplementry_Table_2_Annotations_of_prognostic_DMGs
Caption: There are 2690 differentially methylated CpGs between luminal and TN subtypes (‘Luminal vs TN’, 80.**1**)  Additional file 1: Table S1. Annotations of prognostic CpGs. Table S2. Annotations of prognostic DMGs. Table S3. Correlation between the methylation and expression of pDMGs. Table S4. Learning matrix of the 313 CpG (with gene attribution) and outcome variables
Genes (169): ABLIM1, ADAMTS16, ADARB2, ADM5, ADORA1, ALKAL2, ANO1, APBB2, ARID4B, ASCC1, ASTN2, ATF3, ATXN1, BAIAP2, BDH1, BEND4, BMI1, BMP7, BMP8A, BMPR1B, BNC1, BTRC, C15orf62, C1QL3, CALM1, CAPZB, CCDC61, CCDC9B, CD300A, CDK15, CFAP61, CHRDL2, CHST3, CLIP2, CLYBL, CMSS1, COL9A2, COX6B2, COXFA4L2, CPT1A, CRAMP1, CSNK1E, CYP1A1, CYS1, DEPTOR, DHCR7, DTNBP1, DUSP1, DYNC1I1, EBF2, ELK3, ELN, ERAP2, FAM53B, FAM89A, FBN1, FGD6, FILIP1L, FOXJ2, FOXK1, FYCO1, GARIN5B, GCH1, GHR, GLDC, GLDN, GNA13, HAPLN3, HOXA10, HTRA3, ICAM2, IFI35, IGFBP7, IGSF10, IL15RA, ITGA4, KANK4, KCNK15, KDR, KIAA1217, KIAA1614, KIRREL3, KRT75, LAMP3, LASP1, LCOR, LEPR, LHPP, LIF, LTB, LY75, MACC1, MAP1B, MAP6, MAPK10, MATK, MATN4, MCF2L2, MECOM, MIDEAS, MLC1, MSX1, NCLN, NDUFV2, NEK3, NRP1, P3H2, PARVG, PBX1, PDGFRA, PDGFRB, PDXK, PI4KB, PLAGL1, PLK5, PPFIBP2, PRCC, PRDM8, PRKCB, PRMT1, PROX1, PTCH1, PTX3, RAP1GAP2, RASSF1, RBMS3, RFX8, RTCA, RUNX3, SFRP2, SFRP5, SH3BP5, SH3RF3, SH3YL1, SHANK2, SHISAL2A, SKOR1, SLC1A3, SLC24A4, SLC38A10, SLC43A3, SLX9, SPTBN1, SRPK2, TANC1, TAPT1, TEDC1, TFEB, TMC6, TMC8, TMEM37, TMPRSS6, TNXB, TRPM2, TUT4, UBAC2, UBE2D3, UBE2N, USP47, VAMP1, VEPH1, VPS13D, WDR26, WNT10A, WNT2, ZBTB39, ZMYND10, ZNF445, ZSWIM6

Column: 12864_2019_6142_MOESM1_ESM.xlsx-Table2-Unnamed_2
Genes (153): ABLIM1, ADAMTS16, ADARB2, ADORA1, ANO1, APBB2, ARID4B, ASCC1, ASTN2, ATF3, ATXN1, BAIAP2, BDH1, BEND4, BMI1, BMP7, BMP8A, BMPR1B, BNC1, BTRC, C15orf62, C1QL3, CALM1, CAPZB, CCDC61, CD300A, CDK15, CHRDL2, CHST3, CLIP2, CLYBL, COL9A2, COX6B2, COXFA4L2, CPT1A, CSNK1E, CYP1A1, CYS1, DHCR7, DTNBP1, DUSP1, DYNC1I1, EBF2, ELK3, ELN, ERAP2, FAM53B, FAM89A, FBN1, FGD6, FILIP1L, FOXJ2, FOXK1, FYCO1, GARIN5B, GCH1, GHR, GLDC, GLDN, GNA13, HAPLN3, HOXA10, HTRA3, ICAM2, IFI35, IGFBP7, IGSF10, IL15RA, ITGA4, KANK4, KCNK15, KDR, KIAA1217, KIAA1614, KIRREL3, KRT75, LAMP3, LASP1, LCOR, LEPR, LHPP, LIF, LTB, LY75, MACC1, MAP1B, MAP6, MAPK10, MATK, MATN4, MCF2L2, MECOM, MLC1, MSX1, NCLN, NDUFV2, NEK3, NRP1, PARVG, PBX1, PDGFRA, PDGFRB, PDXK, PI4KB, PLAGL1, PPFIBP2, PRCC, PRDM8, PRKCB, PRMT1, PROX1, PTCH1, PTX3, RAP1GAP2, RASSF1, RBMS3, RFX8, RUNX3, SFRP2, SFRP5, SH3BP5, SH3RF3, SH3YL1, SHANK2, SLC1A3, SLC24A4, SLC38A10, SLC43A3, SPTBN1, SRPK2, TANC1, TAPT1, TFEB, TMC6, TMC8, TMEM37, TMPRSS6, TNXB, TRPM2, UBAC2, UBE2D3, UBE2N, USP47, VAMP1, VEPH1, VPS13D, WDR26, WNT10A, WNT2, ZBTB39, ZMYND10, ZNF445, ZSWIM6

Column: 12864_2019_6142_MOESM1_ESM.xlsx-Table3-Supplementry_Table_3_Correlation_between_the_methylation_and_expression_of_pDMGs
Genes (180): ABLIM1, ADAMTS16, ADARB2, ADM5, ADORA1, ALKAL2, ANO1, APBB2, ARID4B, ASCC1, ASTN2, ATF3, ATXN1, B3GNT5, BAIAP2, BDH1, BEND4, BMI1, BMP7, BMP8A, BMPR1B, BNC1, BTRC, C15orf62, C1QL3, CALM1, CAPZB, CCDC61, CCDC9B, CD300A, CDK15, CFAP61, CHRDL2, CHST3, CLIP2, CLYBL, CMSS1, COL9A2, COX6B2, COXFA4L2, CPT1A, CRAMP1, CSNK1E, CYP1A1, CYS1, DEPTOR, DHCR7, DNAJC17, DSPP, DTNBP1, DUSP1, DYNC1I1, EBF2, ELK3, ELN, ERAP2, FAM53B, FAM89A, FBN1, FGD6, FILIP1L, FOXJ2, FOXK1, FYCO1, GARIN5B, GCH1, GHR, GLDC, GLDN, GNA13, GPR6, HAPLN3, HOXA10, HOXA11, HTRA3, ICAM2, IFI35, IGFBP7, IGSF10, IL15RA, ITGA4, KANK4, KCNK15, KDR, KIAA1217, KIAA1614, KIRREL3, KRT75, LAMP3, LASP1, LCOR, LEPR, LHPP, LIF, LTB, LY75, MACC1, MAFA, MAP1B, MAP6, MAPK10, MATK, MATN4, MCF2L2, MECOM, MIDEAS, MLC1, MSX1, NCLN, NDUFV2, NEK3, NPHS2, NRP1, P3H2, PARVG, PBX1, PDGFRA, PDGFRB, PDXK, PI4KB, PLAGL1, PLK5, PPFIBP2, PRCC, PRDM8, PRKCB, PRMT1, PROX1, PTCH1, PTX3, RAP1GAP2, RASSF1, RBMS3, RBPJL, RFX8, RTCA, RUNX3, SFRP2, SFRP5, SH3BP5, SH3RF3, SH3YL1, SHANK2, SHISAL2A, SKOR1, SLC17A4, SLC17A8, SLC1A3, SLC24A4, SLC38A10, SLC43A3, SLX9, SPTBN1, SRPK2, SYBU, TANC1, TAPT1, TEDC1, TFEB, TMC6, TMC8, TMEM37, TMPRSS6, TNXB, TRPM2, TUT4, UBAC2, UBE2D3, UBE2N, USP47, VAMP1, VEPH1, VPS13D, WDR26, WNT10A, WNT2, ZBTB39, ZMYND10, ZNF445, ZSWIM6
